Paper: PMC7857439
Gene lists read by software from the paper's tables and supplementary files (Rummagene). Names were converted to human gene symbols, whatever the organism studied; row order is not kept.

Column: EMBR-22-e51184.nxml--Upstream_transcriptional_regulator
Caption: toward potential regulators that were differentially upregulated in WT B cells (Tables 1 and **2**)  Ingenuity pathway analysis of upstream transcriptional regulators that are differentially expressed higher in WT than Dot1L knockout activated B cells (LPS + IL‐4, Day 2; FDR < 0.05)BACH2EGR1 aTAF4BPURAHIF1A aCREBZFSMAD2EBF1HHEXEGR2 aPDLIM1SATB1CREB1PAX5KLF2NPM1MYCRELEZH2CBFB aNFKB1
Genes (21): TAF4B HHEX EBF1 EGR2 CBFB PDLIM1 PURA EZH2 BACH2 EGR1 REL SMAD2 SATB1 CREBZF KLF2 HIF1A PAX5 CREB1 NPM1 NFKB1 MYC
